Paper: PMC12524113
Source: Rummagene, which extracts columns of genes from supplementary tables. Genes are given as human symbols even where the study used another organism, and not in the table's order.

Column: jem_20242474_datas3.xlsx-1_TurboID_FCRL3FC_vs_Empty-Gene_names
Genes (1891): TLCD3A TIMM29 RPL29 HLA-A UBL4A LEMD2 PAXBP1 TUBB8 MCM3 CCAR2 CAMLG AQR INTS12 HK1 MRPS12 RBMX2 FASTKD1 PLRG1 PGAM5 MLEC DDX52 RRBP1 COX5A ATP2C1 SRPRB RBBP4 TOMM70 AGPAT5 MRPL3 MRPS31 ISOC1 CEBPZ KRTCAP2 POP1 ALDH4A1 RPUSD3 SEMA4D MRPL18 DDX46 SLC38A1 BAG2 ADPGK CD3D SUPT5H RPL27 PHF3 RBM34 EMG1 KIAA0825 CWC22 DGUOK HARS2 TGM1 KPLCE NCBP1 NDUFB10 TBL1XR1 IDH3B NDUFV3 YTHDC1 PTPN1 EXOSC10 DEK GOLGA7 NSDHL EMC3 CWC25 RPUSD4 CCDC137 HAL ETFB SIT1 CHTOP IMP4 AUP1 RAB10 VRK1 LETM1 SUN2 DHX37 RAB27A BAZ1B HNRNPR GANAB PARP16 TERF2IP BCL11A CALML5 RPL9 STIM2 ISOC2 ACAT1 YWHAZ WDR75 NUP37 GNB4 NIFK RPL7 MFAP1 PFN1 NDUFS8 KIF11 VDAC3 PPIL1 SRSF9 TRUB2 STRIP1 COXFA4 CD3E SNIP1 RTN4 NTPCR TRIM32 DLAT RPL3 RPL36 PSMD8 SIKE1 PFKP HSD17B8 RB1 RPS5 TMA16 DSG1 PBXIP1 SMC4 MCM2 NUP35 NCBP2AS2 TRABD FAR1 ACSL4 ATP2A2 KDSR UTP25 HLCS RPS28 TP53I11 NDUFB9 MMUT DDX5 DCAKD AHCTF1 TACC1 PTPRA KDM2A ITGB1 RASAL3 SLC25A32 STAG2 B2M VAPB LYAR MRPL1 USP39 TEX264 ANAPC10 ALYREF HPS6 LDHA GRAMD1C MRPL50 GOLGA2 TMEM43 KPNA2 SLC39A7 EWSR1 TUFM FAT1 PRKAR1A TMF1 RPL22 FASTKD4 NPM1 MRPS22 SMARCD2 PSMA1 SKP1 SLC30A9 SNRPD2 THRAP3 TOMM20 SDCBP ZNF638 HSD17B11 ITGA4 TOE1 BLMH NDUFC2 EFTUD2 CBFB MAGOHB NDUFA5 NAPA PHF6 XPR1 GNL3 CDC20 CDCA7 PHF5A SLC25A29 PPIH NSA2 SBF1 EXOSC5 PDE12 GLG1 MKI67 MRPL32 CDK5RAP3 TFB1M PRP4K PCM1 FASN ACO2 KHSRP MGAT1 ATAD3B PRPF8 MRPL20 DDX1 FAU MRPS15 IDH3A ATAD2B INTS13 LRRC47 ACAD8 RMDN3 SF3A2 CYBA MFN2 PIP PIGT PCNA IRAG2 RAB35 MYBBP1A GNA13 AIMP2 CHAMP1 TMEM33 GDPD1 TPP1 STRN4 SUGT1 MPHOSPH10 FRG1 MDN1 PTBP1 SENP1 RPL15 VIRMA WDR55 CBX5 WDR36 RPL34 DLD EZH2 CANX PRDX1 PNPT1 KRT19 ZNF207 CYBC1 RFTN1 DSP PCK2 SART1 VMA12 PEX14 MCM4 HNRNPA3 RPL6 VCP NKTR MSI2 NDUFA10 TNFRSF8 IGLL1 HSPA8 SLC3A2 YWHAB ATAD1 CDCA7L SRRM2 GPX1 DNAJA2 DCD TRIM28 RDH14 LACTB TOR1AIP1 HMOX2 FTH1 PHGDH SYMPK PGRMC1 GALNT2 PI4KA MBD1 HNRNPA0 DNAJA3 PI4K2A KIF2C ETFA SF3A1 UBN1 MRPL24 SHKBP1 NUP50 SLIRP ACLY PNO1 CHI3L2 MAD1L1 PML XRCC6 EXOSC2 DNTTIP2 CCT4 PDS5B DHCR7 RPF1 AURKB HDHD5 EXOSC9 SARS2 GRAMD4 TMEM223 SSC5D RBM14 NSUN5 MYL6 LETMD1 PDF MAP4 COQ6 PIGK PIGO LIG3 MRPL15 SKIC8 IARS2 KPNA1 UQCC2 CPSF4 HSPA5 FANCI LYPLAL1 NOLC1 EXOSC7 GFM1 RBCK1 CD59 ABCB7 MRM1 CPSF3 EBNA1BP2 DDX39B RPL10 GPAA1 POLR1G DDX50 VARS2 CSTF1 ATL2 RPS9 OXA1L CRYZ RBM26 HM13 CCT7 PPP2R1A NKRF NUP188 MBNL1 ATP2B4 SF3B2 ATP5F1A CDC40 PCF11 RDH13 NSD3 RDH11 CAD FASTKD2 SEC11A RAVER1 RNF168 IMP3 SUPV3L1 GRPEL1 SPART CBR4 BOP1 TRMT10C NNT ARID5B SAP130 SLC25A42 GRAMD1A YME1L1 PISD HDAC2 LMAN1 NRM SCAF11 PPP1R10 MCCC1 AURKAIP1 AKAP8L BUB3 WDR12 SNRNP40 WDR33 MBD2 MTA1 RPP40 NKAP HNRNPUL1 LARS2 SPTY2D1 CBX3 POLDIP3 PEX3 AKAP17A TMEM41B SFXN4 ATP5MG SURF1 ECI2 RSAD1 RAB14 PTRH2 DMAP1 RETSAT KIF20A RPS3A MT-CO3 RPL8 MRPS18A SAMD1 PHLDB3 ZC3HAV1 VAMP7 NGDN DDX31 RARS2 MRPS18B NIPSNAP2 SF3B4 CAPZB PINX1 LIMD1 HNRNPD UNC45A ZMPSTE24 AATF SRSF6 LSS NDUFA6 HMGXB4 MCAT HSD17B4 LEF1 BRIX1 CENPV BCAS2 NDUFA13 RPS2 NAPG STT3A DNAJB12 ELOB MAK16 SP3 AFG3L2 RPA1 ARL1 MRPS6 HADHA IMMT OXCT1 PLEC RUNX1 TMEM38B CLINT1 VWA8 CDPF1 UQCR10 CSTA VKORC1 CACTIN CLPP SMARCC1 POR SURF4 RAB7A PES1 APOD ALDOA MPST ALOX12B SRSF2 THEM6 CTSB HACD1 DNTTIP1 RPS24 POM121 ECH1 CHERP RPP30 ELAC2 TMEM70 SMARCA5 RPRD2 ANKLE2 SFXN1 YBX1 CHAF1B ENDOD1 SAFB2 AIFM1 NUP210 PNPLA6 SRPK1 COX5B ELMO1 GNG2 MRPS9 IKZF3 RPL26L1 WDR76 RANBP2 NUP88 RHOG PTDSS1 TGM3 ECSIT NOL10 AP2S1 SIN3A H3-7 ZNF280C ATIC KARS1 ILF2 ZC3H14 SLU7 PPA2 PDP1 TCOF1 MALSU1 MTX2 CERS6 FH BRD7 ATP6AP2 SUCLA2 DHCR24 VDAC2 SFSWAP NDUFS1 PABPN1 SRRT IMPDH2 RAB2A INA LEMD3 EMC4 GLS CALR MRPL10 POLR2E MTFR1 FUS HNRNPH3 RPSA RPL13 ESS2 TAP2 PCID2 VMP1 EXOSC4 SNRNP200 NUP153 SERBP1 WDR3 GZMA ETHE1 CEP290 GTPBP10 BCLAF1 DDX10 NUMA1 BDH1 EMC8 PREB TMED2 MRPL17 NDUFV1 TRIM4 ACBD5 HNRNPH1 LGALS9 NDUFS4 IK RAE1 ATP6V1A RARS1 PRKAG1 ZMYM2 PPP1CA FCRL3 PHC2 SPCS3 MYH10 ACSL3 GAR1 RAD18 LAMTOR4 THOC1 SAMM50 NOP2 MTFR2 DARS2 U2AF1 ALDH1B1 PRKCG POLR1F DHX30 KIAA2013 SGPL1 CERS2 ATP5PO H2AC21 RPS8 RPL7A NDUFB11 PHIP THYN1 EXOSC3 CSNK1A1 SEC62 HNRNPL ABHD17B NIP7 VMA22 FMNL1 MFN1 RPL35A RRP8 CCT3 DHX15 TMEM41A GTF2H3 EMC2 BUD31 VAMP5 POLR2C LLPH RAB2B ARHGAP30 PCCB HSD17B12 MRPS35 LNPEP TUBA4A ACSS1 TFAM RCC2 RBBP7 BCKDHA S100A9 COX15 SUZ12 FABP5 GATAD2B POLR1A TPX2 MYO7B LCK ZNF384 PPHLN1 HCFC1 MRPL41 BCL11B PHB2 CENPN CENPA PRPF38B PEX11B ESYT1 ICMT KIF22 DECR2 RPL24 ISG20L2 MOSPD2 SMC1A CLPTM1L DMAC2 CMSS1 CIZ1 MRPS16 CS BRPF1 DDX54 RFC4 ATP5PB U2AF2 ANO6 ALG1 LGALS8 MIA3 CYB5B PTPRK MTX1 LAMP1 VAPA FYTTD1 SFPQ SLC16A1 EIF4E MTPAP NLRX1 RPL18 FTSJ3 RANGAP1 JUP SHMT2 MCM7 RAP1A NDUFS2 DARS1 RUVBL1 PYCR2 DBN1 MYO1G RBM12B DDX27 KAT7 RPL31 ALDH5A1 TMPO NDUFAF4 PTPRC PPP2R2A SNW1 DPM3 HSDL2 CDC23 SEC61A1 H1-5 GNAO1 ACADM TRIP12 XRCC1 EEF2 USP30 OSTC TMEM161A WIZ ME2 ITGB2 GIMAP1 USP7 HADH PKM ACAD9 MPC2 SDHC POGZ C12orf43 CHKB STIM1 HNRNPM NXF1 POLDIP2 ATP1B3 NUP43 SAP18 RNF5 YWHAQ ATP6V0D1 ELAVL1 UHRF1 PEX16 NDUFB1 VPS13C SLC25A4 RFT1 DDX28 SCAMP3 GNG5 ACAA2 DNAJC1 CSTF2 H1-10 GOSR2 GNPAT ATP6V0A2 NOP16 STRN BLM HNRNPDL MPV17L2 TFRC RPL7L1 MRPL35 USP3 ABHD12 AZGP1 RPL12 MACO1 NDC1 APMAP UTP6 FKBP8 RAB5A PARP1 MCUR1 TCF12 MPG PBRM1 PPIG SMARCC2 MMGT1 THNSL1 RPL23A PAICS BRD2 HPCAL1 U2SURP MYO19 KANSL1 ELOVL5 BAZ1A SLC1A4 KNOP1 APOOL HADHB PHRF1 RP9 MTHFD1 TM9SF2 DNAJC13 THOC5 CYB561D2 SCFD1 PIGU DNAJA1 XRN2 SEH1L DDX41 HNRNPAB ALDH6A1 FAT3 PNPLA8 RPS6 NDUFS7 SLC25A20 RPLP2 RACK1 HDAC1 PCBP1 CD38 PSIP1 GTPBP4 TMED4 MTFP1 TMX3 MRPL37 INPP5K SLC25A10 RPL11 XPO1 TCF7 POLR2B EXOSC1 PRKDC RPL32 ALDH9A1 H1-4 ATP5MK LTBP2 RPS23 MRPS10 RAB8A TIMM44 DHRS1 MEN1 RPN1 HSP90B1 TMED10 TRRAP SRSF7 YLPM1 ILF3 ENY2 CPSF6 CRACR2A RPS13 NUP155 DDX20 TRAF3IP3 UBTF RPL18A UFL1 RBM15 LBR TTN RBM22 SV2A MTIF2 PRAF2 YBX3 STOML2 PTPN2 ATP6V1B2 TAMM41 LAMTOR3 FAF2 MAZ DDX24 AP2B1 TASOR ARL6IP4 CDSN PRPF19 KLK7 FIP1L1 PCBP2 NOC4L HMGA1 TOMM22 SLC25A25 POLR1E SLC25A40 PPIB GDAP1 EXOSC8 ERG28 RSF1 SSRP1 FDXR MT-ND4 MT-CO2 WDR82 LUC7L3 HDHD3 RPLP1 ARG1 NUP214 PDHB PARL CBX4 PAF1 PHB1 SREBF2 PEX1 IFI16 NDUFS6 CLTC CDKAL1 MRPS30 NDUFA9 NUP93 ATP7A PUM3 NUP85 ISY1 TUBB CAAP1 PABPC4 MAGT1 RHOT2 DCXR TECR WDR1 CMC1 LMNB2 S100A14 AHNAK PPP1CC ATP5ME CWC15 EMC7 PDK3 CHLSN NT5DC2 NFXL1 SUCLG1 NUP133 ATP13A1 ALDH3A2 HCCS ATP5F1C CISD2 SEC22B ERGIC2 TRA2B MRPL46 RHOT1 BCS1L SPTLC1 PCCA ABCD3 MRPL19 RPS17 S100A7 ENO1 LPCAT3 RAP1B ATP1A1 RBM27 LIME1 LRPPRC C2CD2L SUPT16H MRPL45 SNRPA1 SLC25A1 NDUFAF1 RPL14 NDUFV2 SF3B6 LGALS1 FERMT3 PTPMT1 EIF2S1 TOR1AIP2 ZNF326 RAB18 PUF60 RRP12 CDIPT RING1 RBMX PCMT1 TAPBP MRPS23 HSPA9 PHC3 DOCK2 STX8 DCAF13 SCD UBASH3A ACTL6A RPL19 TMEM126A SRPRA NARS2 MTHFD1L TMX1 RAB6A H3C15 TOP3A ERGIC3 ITPR1 TAF3 GPATCH4 MRPL57 GNB2 VPS13A FADS1 RUVBL2 CWF19L2 ZAP70 PDS5A RAB33A TAF2 TIMMDC1 RBM15B MTHFD2 NOC3L TIMM21 POLRMT TOP1 C11orf98 SLC7A1 SUGP2 NSUN4 HP1BP3 RFC1 PITRM1 ZMYM4 NKAPD1 HACD2 SCFD2 SIX6 APOO VIM SLC35B2 SLC2A1 ZFPL1 KPNB1 YARS2 HNRNPC IVD SPCS2 PMPCA WDR43 KIF2A TNPO1 REXO4 AKAP1 RPL27A TMEM11 TIMM50 NLE1 STX18 DHRS7B RPL37A SLC27A2 SLTM PRMT1 TDRKH AAAS FADS2 SQOR MRPS34 WDR83 METTL17 SRSF3 BUD13 HSPB1 NDUFB3 TMEM214 SNAP23 WDR74 SMIM12 DDX17 SEC63 PDCD11 CKAP2 SMU1 NUCLEOLIN SF3B3 DSC3 HSDL1 INTS7 OCIAD2 MRPS11 DPM1 MTDH NOP58 EBP LAMTOR5 ATAD3A TCF25 GATA3 SPTBN4 KRR1 TOP2A PNN RPL5 MMAA TMEM131L UPF1 NUP62 XAB2 SCML2 ATP2A3 RPL4 RBM17 RAD21 CTCF MTA2 CKAP5 TP53BP1 GAA SSR3 RNASE7 CDC73 RPS18 XRCC5 NOP14 SYPL1 DHRS7 EXOSC6 CPT1A CHRAC1 DDX56 GPATCH1 ARID1A DDX51 SDHA HERC2 PPIL3 SCO1 PDHA1 HSD17B10 DDOST KIDINS220 ITGAL SCCPDH SURF6 CCDC51 BCAP31 GPR180 INTS9 FUBP3 TOGARAM1 ZCCHC17 SERPINB3 INTS1 SLC39A14 PGS1 SSR1 SRSF1 SCGB1D2 MRPS24 TFIP11 CYP51A1 RNF2 MRPL9 GTF3C2 MRPL11 MRPS7 SEC61G AARS2 SRSF5 PMPCB TMUB1 SEC13 PEX19 NIPBL RRP7A KAT8 NDUFA2 DSC1 SLC12A2 PIGS TMSB4X WWOX HNRNPU DDX49 RPS29 GCAT MYH9 RSRC1 SLC25A13 SLC7A5 H1-2 HK2 ITPR2 INTS3 NUP205 FBLL1 CSNK2A2 OSBPL8 SDHB NDUFAF3 ESYT2 DNAJB11 SMPD4 ACTG1 EP400 NOL7 SF3B5 RBBP6 PRDX2 GALNT7 MAVS PNKD MRPS27 HNRNPH2 RBM39 MRPS26 STRBP CTBP1 SRRM1 MRPL43 TMEM263 RAB1B EXD2 TCP1 SMC5 RBM28 DDX23 IGF2R EPRS1 CTSA ARMCX3 SLC25A6 P4HB WDR18 LONP1 RPS3 SPTLC2 RPS19BP1 CBX8 RTN3 REEP4 ATL3 CTSD SGPP1 DKC1 TMED3 MSMO1 NUDT8 SNU13 SMARCD1 CYB5R1 IGF2BP1 SQLE TCERG1 NAT10 DECR1 CCDC47 KHDRBS1 BAZ2A AFG2A RRP1 TBL3 RPS7 PDIA3 HIGD1A NCCRP1 GNAS BRD1 CORO1A MIPEP RAB29 MBOAT7 CDC50A IGSF8 SUPT6H NOL11 SLC25A5 TMEM97 NHP2 NDUFB4 KMT2A ZCCHC10 PTCD3 HAX1 POLR2A GFM2 ARL8B KRTAP13-2 SNRPD1 NDUFB7 RPS27 CCT8 SOAT1 POLR1B L2HGDH MTREX SYNE1 PDHX RBPJ ERH NSMCE4A POLR2H PPIA RPL35 NOC2L HNRNPF PRPF38A SSBP1 GTPBP6 SEC61B NSD2 ACTB CXCR4 SPOUT1 COMT NFS1 RNPS1 SPRYD7 ATP5PD MTCH2 NUP98 MRPL44 CENPP LAS1L DAZAP1 CDC42 CFAP20 NDUFAB1 YWHAE NDUFA7 NSF SLC35F6 TASOR2 PHLPP1 ERAL1 PRPF6 PNISR UBE2I NCOA5 EPHA3 STX7 TPM1 RSL1D1 CCT6A CASP14 TBL2 GNAQ BPTF CARD19 ARMC10 NCBP3 UQCRQ ADNP LMAN2 CCT2 MRM3 ACADVL MRPS14 FXR1 BOLA3 PRPF3 GPATCH8 PGRMC2 RCN2 TAP1 TMED9 EMD PSMA6 RRP1B NOL6 CTNNBL1 CAV1 PARN ECHS1 IDH2 USP42 ATP5F1B RAB11FIP1 BYSL TRAM1 TRIM23 EIF4A3 ELOC DCAF7 ESF1 FASTKD5 HVCN1 NDUFS3 GTPBP3 RPL26 RPS15A THAP11 SPG7 SYNCRIP DHX8 POLR2I GTF2H1 KPNA3 HMGB1 CDKN2AIP RPS14 PCNX2 RALY VDAC1 ARID2 ANAPC7 MARS2 MCCC2 SLC25A3 H1-0 PRPF4 ADAM10 COX20 ALKBH5 CENPB KLK13 MACF1 ZC3H18 SLC1A5 DDX18 COX11 CDCA8 SRSF11 MYO1D SNRPF TST KDM1A ACSF3 CUL4A SON GRWD1 PRPF40A DDB1 FBL HNRNPK ECM1 PSMC1 REXO2 UQCRC2 ERLIN2 VPS35 STARD13 CHCHD3 SLC25A24 SSR4 FDFT1 PWP1 ACSL1 RRS1 CPSF7 MACROH2A1 KPRP DNMT1 DDX47 CNP TOMM40 DYNC1H1 ITM2A HLA-C MAGEB2 RPF2 SLC30A7 STRN3 RPL23 UTP4 ABT1 CSRP1 TRA2A ZC3H13 TOP2B ATP5F1D KTN1 CHCHD4 DDX6 TAPT1 RTCB FNDC3A TMEM201 NT5C3A ETV6 C1orf35 MATR3 NBAS ARFGAP1 GADD45GIP1 COX7A2 JAK1 COX4I1 ALDH18A1 MRPL14 PRSS3 DLST CGGBP1 CYB5R3 MT-ATP6 METTL15 YEATS4 EIF6 TM9SF3 CLPX LCLAT1 RINT1 GNL2 MDH2 TMEM65 MRPL13 HEATR1 CDC16 OXSM RSRC2 DNAJC9 RCL1 CLN6 OPA1 HIC2 MCM6 TM9SF4 THOC3 ZNF22 KRT6B SLC25A11 RPL28 CHD4 ELOVL1 ABHD16A MTF2 RFC2 DAD1 RPS12 RSBN1L RPA2 HSP90AA1 ZNF512 BRI3BP TMCO1 RAB1A NOP56 AGK CLPB NUP54 UQCRC1 MRPL47 RPL10A RCC1 ACTR6 SF3B1 DERL1 THOC2 CDS2 SRSF4 HLTF EARS2 STX17 LRRC59 MYO1B UTP14A RAB43 ATRX CELF2 ERCC2 STXBP3 AKAP8 PKP1 SUN1 MED19 TREX1 CMAS ASH2L PRORP ERLIN1 RIDA DNAJC10 SMCHD1 GAPDH BNIP1 SNRPD3 RPS25 CRNKL1 SACM1L SREK1 RPS4X SLC27A4 SEC16A CISD1 GOSR1 RIOX1 NONO MTOR UTP11 TTF2 RAB5C C1QBP EED KPNA4 HACD3 WDR77 SERPINB12 SRCAP RAC2 DNAJC16 CSTF3 GPT2 RAN UTP20 GNAI2 CYFIP2 H3C1 UQCRH SMC3 FBXL20 UMPS THOC6 TXN CYC1 CEPT1 ALG5 MYEF2 CPSF2 FOXRED1 EIF2S2 GLYR1 EDC3 MRPL39 RAB21 TARS2 RRP9 STRAP LARP4 TXNDC5 MOV10 TPR HACL2 SNRPE MCUB PHF14 SAFB ANAPC1 ZDHHC13 RTRAF HSPE1 ACOT13 TUBA1C MRPL22 GGCT CPAMD8 PC EMC1 TEFM TAF15 SAR1A MOGS RPS20 KRI1 SDR39U1 PRDX3 NUSAP1 NOP10 PSMC2 TMEM205 MRPL38 MRPL2 MTCH1 H4C1 ATXN2 RNF40 MRPS2 HSD17B7 PAK1IP1 SLC35E1 TTR ZMYND11 RPRD1B CTDSPL2 PRDX5 HSPD1 RPL21 RPN2 NUP160 MRPS5 TSFM GLRX5 PTGES3 HNRNPA2B1 MCM5 COL1A1 CISD3 CDC27 MIA2 RNMT HSP90AB1 MCU ERGIC1 MRPL58 SF3A3 RIF1 INTS5 SCD5 ACACA MRPS25 RAB3D BRD9 RUSF1 LEO1 MRPL4 NDUFAF2 LYRM7 DHX9 SCAF1 RFC5 IARS1 SREK1IP1 ARHGEF2 ADAR WDR5 MRPL16 UTP15 BMS1 NIPSNAP1 DIDO1 ARGLU1 PCYOX1 FLNA CPSF1 DDX39A NDUFA8 TYW1 IKZF1 GOT2 DIMT1 SERPINA12 LSG1 NDUFA12 LGALS7 NUP107 S100A8 DYNLL1 NPM3 MRTO4 ABCE1 RBM8A HELLS ZW10 RPL30 OGDH LPCAT1 DDX21 SLC4A7 MPHOSPH8 CFL1 H1-3 RSL24D1 FAM133B PSMC5 USO1 SLC25A19 RAB8B FLOT2 NOP53 EPB41 SND1 TRAP1 GRN SMARCA4 ABCB10 FECH SPEN COL1A2 SF1 SRSF10 TUBA1B POF1B FAM120A GRSF1 ZC3H11A RBM25 ANAPC4 RPS11 WDR46 CHD3 MACROD1 PPP1CB SBSN AGPS INTS4 NEURL4 USE1 DBT DNAJC11 UTP3 PELP1 NUDT21 GNB1 SCO2 RBMXL1 BST2 RPL38 CDCA5 RABL3 INCENP SPATA7 ZFR MDC1 TMEM245 PDCD6IP TRIM27 CAT NCBP2 DAP3 PWP2 NCLN SNRNP70 SMARCE1 CCDC86 SRP14 KIFC1 STT3B SFN UTP18 GSDMA UBXN4 GTF2I LARS1 GATAD2A MPDU1 RFC3 POLR2L SLC25A12 FARS2 ACIN1 LMNB1 CDC5L RPS16 MYH14 PYCR1

Column: jem_20242474_datas3.xlsx-4_IP_FCRL3_vs_Empty-Gene_names
Genes (876): SUB1 ERH VDAC3 EZR ESYT2 CSE1L HSPE1 PABPC4 CLTC CTSC GPI ARPC1B YWHAE ANXA1 ATP5F1C PSMD7 ARHGEF2 SYVN1 TMED10 EIF6 PSMA5 RPL24 TRPM7 SNRPD1 TMEM161A RANBP1 RPL37A MTCH2 DDX20 GSTO1 CMPK1 OSBPL3 RAB2A WDR1 ANAPC1 EIF4B TIMM44 PARK7 PPP1CB ATP5PO FDPS CTSG DDX6 DNAJA3 MDH1 IDI1 MCM3 ANAPC10 MTHFD1 CCP110 RBM39 ERLEC1 RPL4 SF3A3 P4HB ATP1A1 IGF2R BUD31 RPL22L1 AP2M1 RPS19 TFIP11 THRAP3 RPS12 POLD3 RPLP1 CFL1 ACTR3 EIF4G1 LRRC59 NUP153 NHERF1 RRBP1 SRRM1 NUP205 LMNB1 XPO7 PDS5A SAMM50 COMT TMEM33 RPL11 RAB14 GCN1 SACM1L RPS18 RPS7 RP9 HSP90AB1 COPB1 FAT1 U2AF1 ARPC3 SUN1 MCM4 RPL15 LRRC47 IPO8 FASN WNK2 TPT1 VIM PRKCSH PGK1 NUCLEOLIN SDF2L1 EIF2S1 TBC1D17 LCK SMU1 MAT2B MMGT1 NUFIP2 PSMD8 APP SOD1 PSMA4 GSTP1 HNRNPAB KHSRP HYOU1 CELSR2 C1QBP HNRNPDL TBCA HMGB2 RAC2 HNRNPA3 VDAC1 ENO1 BOLA2 SREK1IP1 PYCR1 TMEM43 RFC3 GMFG NCBP1 MAGEB2 RPL23 HLA-A EDC4 VAV1 WIPF1 PYCR2 GALNT8 RPN2 GART ATP5F1B SKA3 ABCF2 TFRC XAB2 PCMT1 EIF3A SPTBN1 RPL26L1 DPY30 PSMD11 G3BP2 SRRM2 PGAM1 VMA12 FUBP1 FABP5 ALDOA XPO1 RAB5C CDC5L PSAT1 CLEC11A GSR RPL10A PARP12 RPL10 PRP4K KIF5B RPL28 CRNKL1 RACK1 AARS1 SPTLC1 KIDINS220 NRROS PATZ1 PDLIM1 ESYT1 CLTA MCM6 TIMM50 TMX1 SMC4 PMPCB SLC25A3 PRPF8 SHMT2 RPS29 RPS15A VCP GOT2 SIPA1L2 FCRL3 SERBP1 SLC3A2 DBN1 SPTAN1 RPL29 PAFAH1B2 NCOA4 RPL27 DDX17 CYB5R3 SRSF11 FOXL2 GFPT1 RIDA C18orf63 PSMD14 STT3A AIFM1 IPO5 H1-2 PPIE TRAP1 RPL7 VAPA COPB2 RFC2 SOAT1 FARSB EIF4A1 RPS15 IDH2 MAT2A YWHAG RPL36 HSPA4L SH3GL1 PRDX1 TSLIG3B SNW1 SCO1 SRSF3 ZW10 NDFIP1 CAPRIN1 CORO1C HSP90AA1 RPL30 S100A9 GEMIN4 HSPE1-MOB4 SEL1L PSMC5 RPS13 UBA1 CSTF1 SNRPD3 PTBP1 TXNDC17 PSAP LIME1 HNRNPH1 CSDE1 YWHAQ TMEM131L PMM1 EMC1 HSPA9 CSTB HIC2 ANP32A NUP155 SKP1 PDE12 DIMT1 PTDSS1 CHI3L2 DCTN2 PTGES3 GEMIN6 ADA EIF3M KARS1 SYNCRIP PTMA GRB2 RPS27L G6PD SF3B2 GORAB SKA2 PSMD2 KHDRBS1 GAPDH EIF3I ANXA6 RPL6 BCKDHA PSMB4 GRAP2 CCAR2 ELOC SF3B3 LCP1 PRPSAP1 LARS1 LDHB MDN1 PRDX3 RPL18 CANX LGALS8 SSR4 MYO1B OS9 BCKDHB MRPL38 TARDBP PSMC1 RPL9 RPS10 VAPB CD3D CCT6A PTK7 RBBP4 HNRNPR PPIF AKR7A2 CHD4 RABL3 MYBBP1A PSME2 RPL35 RPL22 RPS23 KPNB1 DLD ARHGAP30 RPS11 BLVRA KPRP CARHSP1 PARP16 EIF4A3 CDK5 SNRNP200 H1-5 PSMA1 ETF1 RAB22A AHSA1 RPS9 PSMC4 RAB33A YWHAH UBA52 TUFM RANBP2 GLOD4 PSMA6 RAP1A GRSF1 CALR PTPN1 EPRS1 CARMIL2 BCAS2 SMC2 SNRPD2 PRPF6 FLNA RALY ITGA4 PRPF40A NCAPH CLSTN3 ELMO1 PIGK MMAB RPL23A ATXN2L AHCY DCTN3 RBM14 FXR1 ITGB2 KPNA2 STRAP TLN1 CAPN1 ARGLU1 ATP2A2 TUBB3 STK39 DDX1 YARS1 STIP1 PPM1G PRKDC LBR CDC23 RPS21 PSMF1 HADHA RPL8 RUVBL1 ITCH COPG1 PFN1 HSP90B1 ATP2C1 MYH9 PRDX2 NBAS LARP4 SKA1 UCHL5 TECR HNRNPA0 DARS1 RAP1GDS1 PARP1 ACTN1 RUNX1 GRPEL1 STRN3 MYO1G RPL18A PAFAH1B3 FADS2 PCNA TRIM28 BUB3 ZBTB9 CAPZA1 RBBP7 ARHGDIB NUDT5 GALNT2 DDX46 EWSR1 MAPRE1 UQCRC2 RAN RPS3A YWHAB TRAF3IP3 DHCR7 EIF3F SRRT PSMD13 RPS27 CLK3 LUC7L2 IDH3B TSG101 ANAPC7 PITPNB PRKAR1A RPS4X IARS1 DBT ABCD3 CACYBP RCC2 DDOST DCTN1 NOP14 PSMB6 CDC42 XRCC5 TMUB1 EIF3G TRIM21 HNRNPD ATP13A1 TMPO HCLS1 RPL21 KCTD20 IMMT UBASH3A GLUL CDC40 RPL31 IGF2BP1 CPSF2 HNRNPUL1 DDX50 CCT3 H4C1 CDK6 ARPC5 BAG6 SYDE2 PRPF19 NAP1L4 STT3B PSMA7 TMEM59 CAPZA2 RPS6 WNK1 AAAS TOP1 HNRNPK ZCCHC17 VDAC2 DDX21 RPS17 RPL7A UBAP2L KCNQ2 CORO1A CAT RPS8 LAMTOR5 NOP56 HNRNPM RPS14 ERP29 RPS5 NKAP RPL14 RARS1 LEMD2 NTPCR PELO RPL12 MRPL33 STK4 EIF3E SLIRP HMGCS1 IKZF1 ITPR2 MYH10 RACGAP1 DNAJB1 RPL19 IDH1 UBR4 PPA1 PGD RAB7A CCT7 PA2G4 RPL5 CAPZB CAP1 UGGT1 POLR2B SATB1 U2AF2 HADHB RPL32 PCBP1 KDM1A ERLIN1 CCT2 ATXN2 PMPCA RPL34 FBL FAU DOCK2 CNP CBX3 PSMD12 ESD CPT1A CD3E ATIC ACLY RPS2 RPL35A WDR37 GDI2 SDHA PSMD4 LGALS1 RPIA DDX41 PHB1 SSBP1 PHGDH ACP1 STMN1 CHCHD3 KIF23 PLRG1 FLNB EEF1G EFHD2 MRPL12 CHCHD6 RHOG IGLL1 FPGS PPP6C PHB2 PPIA RPL37 ALYREF MRPS23 PTPRC TAGLN2 MCM7 DNAJA1 SPCS2 HNRNPU NPM1 CS ATP6V1A PRDX6 THEM6 MTX2 UMPS TKT NDUFAB1 CARS1 TCP1 FBXO6 P3H1 PSMA2 HNRNPL MDH2 MCM5 LRPPRC BAG2 LAMTOR1 DDX5 H1-10 CTPS1 RPL38 ACTN4 RBM25 DUT RPA3 TPI1 HNRNPF ACADM RPS3 EMD CAD HINT1 CEP97 NONO TPM4 NME1 TAX1BP1 IFI16 ICAM3 NSUN2 AIMP2 COMMD3 FIP1L1 EEF2 PSME3 ABCE1 TPP1 CWC15 SH3GLB2 SRPRB GANAB DHCR24 SLA NUP210 BTAF1 HP1BP3 PDIA6 GNB1 EFTUD2 EIF3L BEND5 ACOT7 SLC25A11 DYNC1H1 FDFT1 PCNP PEBP1 FRG1 DSTN FLOT2 PSMB1 MIF MCCC1 FKBP4 HSPA8 MAPK1 PDIA3 EXOC1 TST SRP72 XPOT DHX9 HSPA4 WARS1 RUVBL2 CLIC1 DYNC1LI1 RTRAF HUWE1 ZC3HAV1 CCT4 ANP32B MCM2 DNAJA4 VAT1 PFKP ITK PGAM5 RPL27A DHX30 UPF1 MTHFD2 NUDC RBM22 SRM PDIA4 ARCN1 MCCC2 VKORC1 KRT6B TUBB4B NUP93 ATP6V0A1 CHMP4B IQGAP1 DNAJA2 GPATCH1 OSBPL8 DPYSL2 GRWD1 NAP1L1 TALDO1 TPM3 DNAJB11 HADH RPS25 RNH1 HSPD1 ILF3 GOSR1 RPS24 FLOT1 PSMD3 SMN1 TUBB8 RBBP6 DCD CALCOCO2 ATAD3A SFPQ CAPG FAM8A1 PPP2R1A DIAPH1 DAZAP1 DNM2 RPL13 CIP2A RPLP2 CDC37 IMPDH2 RPS16 DPP3 MAN1A1 STMN2 ZKSCAN1 MLEC HNRNPC ATP5F1A USP7 TUBB IK CBL EEF1B2 TMSB4X CARM1 SEC24C C1orf35 FARSA ACAT2 RPSA RBMX SARNP RPL26 GPX1 GMPS ACSL3 HACD3 SUGT1 HSPA5 ZAP70 RPS20 NOP2 SNX1 RAB21 RANGAP1 SND1 CCT5 SF3A1 EIF3B NEO1 RPN1 YWHAZ ETFA RAB11FIP1 SRSF1 SRSF7 TRMT112 PSMD6 RNF213 RTCB TARS1 PDHB COPA IPO7 GSDMD CPSF3 TRA2B ITM2A EIF3K CYB5B HAT1 ACTR1A NARS1 RMDN3 COXFA4 SEC61A1 MSN SEC22B G3BP1 CCT8 B2M MATR3 TXN PFDN2 PKM PAICS DDB1 CLINT1 AASDHPPT PREB XRCC6 BTBD10 DHX15 CTTNBP2 ABRACL CIAO1 ADH5 ASS1 BANF1 USE1 TXNDC5 UBE2I PPT1 PPA2 PRC1 IDH3A EEF1D LDHA ERLIN2 MYL6 FERMT3 PDCD6IP POLRMT DCTN4 RPL3 ELAVL1 SLC35E1 PSMC2 SURF4 PSMD5

Column: jem_20242474_datas3.xlsx-5_FCRL3_3xFLAG_vs_FCRL3-Gene_names
Genes (594): LMNB1 EXOC8 NSMCE1 UNC13D SCP2 BROX SLC25A12 PLEKHA2 POLR2A LPCAT1 LCP2 YTHDF1 CAMSAP3 BUB1 GGH SSNA1 COX7A2 PTDSS1 SLC25A10 ERLEC1 SUMF1 SLC16A1 BABAM1 HNRNPM CCT6B SRSF7 SBF1 NUP54 VAMP7 THOC5 ERAP1 MIS18A HACL1 MRPL41 BTAF1 NDUFS4 BRAT1 RINT1 PDF FANCI GPN1 SCAMP3 SFXN4 MYO18A PSIP1 LRRFIP1 CTSD MYH14 MCU HEATR1 SH3GLB2 NCAPG2 TNPO2 NDUFV1 MTX2 SLC7A1 ASF1B COX17 ATP2A3 MRPL16 ZFPL1 GOLGA2 UTP18 LRRC40 S100A4 UBE4A LRBA ARHGAP45 EXOC1 PNPO CLK3 CASP8 ICAM2 CTSG KDM2A KLC4 UBE2K ARFGEF1 VPS36 IST1 WDR41 NUMA1 LMAN2 FASTKD2 SNX1 PSMA2 SCARF2 DVL3 HYOU1 APRT AGK SPTBN2 NDUFS6 PTCD3 PRSS3 ZC3H15 ERLIN2 MRPL19 NEBL NCAPH MAD2L1 AP2A2 WDR36 NUP107 MRPL39 FPGS CPVL PTRH2 STX18 COG4 DCTD DVL2 TAPBP NBAS PML ETS1 SYMPK SPC25 LTN1 CIAPIN1 TRABD DDX41 COG3 MRPL33 CLPTM1L LAMP2 FGFR1OP2 DDI2 COX4I1 CWC22 XPO7 SYF2 NCAPD3 ATAD1 NDUFA5 AFG3L2 CDKN2AIP WDR74 DCUN1D5 MCCC2 GNPAT EXOC2 SLC1A5 ACTR10 RAP1A PKP2 ANAPC7 GMPPA OCIAD2 GBF1 POLR2I VDAC1 CHCHD6 SLC16A3 LGALS9 CD38 MTCH1 MRPL22 IPO4 SF3B5 MYCBP NDUFS2 MRPL37 NUP85 STAMBPL1 DDX27 ANKRD28 KCMF1 GTF3C2 VPS16 PGRMC2 ARFIP1 AP1G2 CD99 OSBPL8 MOGS DNAJA3 SLFN5 PGM3 CYC1 ICAM3 NAA20 C19orf25 CXCR4 PPM1F ABCB10 DCTN6 ENDOG GEMIN2 TRAPPC6A TIPIN FH WDR73 VDAC3 PARVG UTP20 CBFB POLD3 STRN3 PDCD4 FRYL UBAP2 MMUT NAPG NUP160 PTBP3 MT-ATP8 LIN28B CIP2A TOR1AIP2 PSMD5 UBR2 ABHD17B METTL2B HLA-C EXOSC3 MRPL13 PPP6R1 SAMM50 TAP2 CNRIP1 AAAS HACD3 UBE2G1 DYNC1I2 NUP88 MRM2 CD2BP2 HSD17B11 JUP TUBGCP3 DDX20 DPP3 ITM2A PRKCSH MTDH RSL1D1 DNAJC11 LIMD1 CHUK WDHD1 BANF1 NDUFB9 INTS5 TOMM70 EWSR1 ORC4 ERLIN1 MAP4K1 NUP205 PTPRK TOP2A RPAP1 FASTKD4 MPC2 DHX34 ITGB2 SKIC2 CMPK2 RTF2 DOK2 BLMH MNX1 UBR5 PGAM5 USP22 PSMG3 TUBGCP2 CELSR2 COL14A1 SARS2 NOB1 CWC15 ROCK1 SPTLC1 PDXDC1 SEL1L NCAPG TNPO3 SCFD2 MND1 COG7 ITGAL EIF2B3 GAK STT3A PBRM1 SACM1L DCAF8 PDS5B TRA2B NF1 NOAZFP TM9SF2 HEATR3 PHKG2 PRIM1 RMP64 CCDC47 ALDH6A1 BNIP1 SGPL1 SNX2 IKBKB NFKB2 NDUFA9 MCRIP1 ELP4 DCTN1 TGM3 CDC23 NUP133 P4HA1 NCAPH2 MZT1 BRK1 DHX40 G3BP2 SF3B6 CHCHD3 FANCD2 RNF40 PTK7 WDR18 VPS53 NDUFB10 NOL8 NFXL1 ATL3 ATP5MG LSG1 LGALS8 CDKAL1 NUBP1 GNE LTBP2 COPS3 ABCD3 FAF2 REPIN1 VPS45 KIDINS220 TMED9 GINS4 ZCCHC8 PTER FAR1 ARAP1 AEBP1 COLGALT1 IPO8 DCP1A ACAD9 LNPEP NUP153 PRKAB1 ALDOC SCML2 TELO2 CD3E NRROS STIM1 SLITRK5 ACACA DMAP1 UBE2B COXFA4 CNBP BCKDHB CEPT1 THEM6 SCRN1 IDE TRMT11 ARGLU1 EXOC5 LTV1 CBR4 MLLT11 BCKDHA PGRMC1 NELFA VPS37B TRAFD1 NGLY1 GABPA STAT3 TRIM33 ACAD8 VDAC2 SEMA4B RTN4 QNG1 PHB2 XRCC1 ACO1 KNTC1 MAGT1 GPKOW EXOC3 TUBA4A PANK4 GEMIN4 SMN1 MGMT ARHGEF7 TMX3 PIGK SUPT5H NUP98 VAC14 MCCC1 SLC39A14 LCMT1 TTC24 MED18 CDC45 MED23 HELLS MCAT ATP5F1D MTCH2 WDR54 GMPR2 BCAT1 TTI1 TNFAIP3 ATP1B3 GYS1 GAA CEP55 ANKRD10 ITM2B NDUFS8 FAM162A ATP5MK RBM22 PRKCB NDUFS1 FCRL3 CDC20 STRN SSB CCNB1 DSN1 RBM12 NDUFA6 UFL1 ZW10 INTS4 SLC27A4 MRPL15 CHMP7 SGTA RAVER1 OS9 THOC1 PELI2 GCAT PGGT1B MON2 MTA2 AP3D1 PDRG1 SAAL1 MSRA EIF3K HOOK3 CLASP2 TUBB8 UBASH3B SP1 MSMO1 NUP210 TRPM7 POLR1G SCFD1 CISD1 LIG4 EXOC7 UBASH3A ATP5PB AFG2B SOAT1 METTL3 RPA2 LRWD1 IMMT ACSF2 YLPM1 SRPRA METTL13 OTULIN RNPEP ACAA1 CHEK1 ARFGEF2 RBM25 EVL AP1M1 C1orf52 HSD17B12 DNAJA4 RDH13 CNOT9 GCLC L2HGDH VPS18 PEX19 ATP2C1 NOC3L PI4K2A WDR62 PRMT3 POP1 AARS2 CSNK1E COG8 BCL11B S100A8 FAF1 NELL1 MRPL12 GOLPH3 BCR SKA3 CLGN ITGA4 KIAA1755 ANKRD44 RIF1 CLU SRSF2 SORT1 FAT1 PCBD2 NDUFS3 PES1 GTF3C1 ATP6V1H SLC7A5 SMARCE1 FBXO6 NUDT8 ARHGEF1 SLC35E1 DCD CARMIL2 RBM15 YBEY INPP4A SLC2A1 HGH1 CPSF3 ZNF511 CASP7 WDR6 TARBP1 MTOR NDUFB7 RRBP1 MGA DDX56 TBC1D5 CYB5B GYG1 PPP2R1B ARPC5 HACL2 MBOAT7 FAM91A1 FYB1 SIPA1L2 SIVA1 DDX23 FADS1 DOCK11 IGF2R NUF2 EIF2D MED17 TBCD PHB1 UBE3A FAM168A IQGAP2 PYGB HARS1 PSMC3IP GLTP DNAAF5 HDAC2 PECR CROCC

Column: jem_20242474_datas3.xlsx-6_Z-scoredAnova_significant-Gene_names
Genes (324): NASP PPP1CA IMPDH2 RPL18 ACTB FLOT1 BAZ1A LBR MAT2A TUBB8 SLC25A1 EIF4A1 ESD PAFAH1B3 YARS1 SRSF9 DHCR24 TALDO1 LCK TMPO CYB5R3 VDAC2 PSAT1 TNFAIP1 RPS19 NOP58 ARPC5 SRM VAPA SEL1L CSTF1 ACTG1 RPA1 GCN1 PRMT1 FDFT1 VPS35 KIF23 RPL30 ITGB2 RPS16 IMMT NARS1 PHB2 ATP5F1D LGALS9 PTDSS1 HNRNPM DAZAP1 MDH1 SMC4 ERLIN2 ACAT2 MACROH2A1 TUBB SRSF1 RPL7 EEF1B2 IK RPSA IFI16 MATR3 RPL8 STK39 MYBBP1A EIF3I PNN RPL12 TLN1 TUBA1B PTK7 KCTD10 NPM3 CBX3 ASS1 DBT SHMT2 NUDT5 LMNB1 ERLEC1 DOCK2 HAX1 SAFB RPN1 H3C15 ZC3HAV1 KHSRP GDI2 EIF6 TUBGCP2 PSMD11 BANF1 ETS1 PHGDH KHDRBS1 MYH10 UBTF FBXO6 RAN RPL29 SRRT PMM1 NRROS FADS2 NAP1L4 SDF2L1 EEF1D UBASH3A DDX21 FCRL3 HNRNPU PPIB WAPL CCT6A ANAPC7 TMEM43 HNRNPA3 ILF2 RPL10 YWHAE LACTB AKR1A1 RPS5 FAR1 HNRNPH3 EEF1G COMT HNRNPK ERLIN1 PYCR2 PSME2 MYL6 RABL3 CAPNS1 KIDINS220 SIPA1L2 RPS6 ATXN2L PFAS XRCC5 SLC25A11 TAF15 IGBP1 CACYBP BTBD9 SSRP1 ME2 PDCD6IP PA2G4 MCCC2 KPNA2 SLC25A5 ANXA6 RAB11FIP1 ACIN1 USP7 SQSTM1 H4C1 RUVBL2 EEF2 DHCR7 ATP2A2 RPL18A VIM NCOA4 HMG20A CCT3 UBR4 CCT5 RPIA NTPCR KIF5B HIC2 CLIC1 DNAJA1 KDM2A IDI1 RPL35A TPI1 IARS1 SPATA31G1 ENO1 HNRNPDL FUBP1 CAND1 PTGES3 NOLC1 ACLY LGALS1 RPL23 ABCD3 ITM2A RPS29 DDX17 RPL3 SF3B1 GLUL PRP4K RPL10A NBR1 RBM12B FAT1 PAFAH1B2 RPL7A OS9 PGAM1 RPLP1 TUBB4B GPI SUPT16H TRIM21 MTHFD1L U2AF2 AARS1 RPL4 FBL UBAP2L SFXN1 EIF4B AHCY G3BP1 SKA3 HSPA5 TKT TOP2B DUT DDOST ATP5F1C ITGA4 XRCC6 IGLL1 SNU13 NOP56 MRPL12 HNRNPAB BCCIP SKP1 NDFIP1 FTH1 ATP2C1 SLC39A11 IDH2 FASN DNAJA2 PYCR1 SRSF7 CCT8 CELSR2 SLTM NUFIP2 HNRNPA0 MAT2B LAMP1 UCK2 RPN2 NOC4L TARS1 RPL11 IDH3B GALNT2 RPS20 PCMT1 DNAJB11 GLOD4 RBM22 HNRNPD DDX20 UQCRC1 GRB2 DPYSL2 RPL6 SKA2 TPT1 DDX39A MYH9 HNRNPUL1 RPL13 RANBP1 VAV1 TRA2B DHX9 RALY TAGLN2 CELF2 ZAP70 EPRS1 RPL23A MAZ RPL14 ARPC1B RFC2 MIF PSMD7 ANP32E ATP5PB CENPV SRRM1 BAG2 DDX6 MCM2 GORAB MCCC1 SKA1 HNRNPL RPS27A FAU PLRG1 SOAT1 SLC35E1 DDX5 SNRNP200 TAX1BP1 PAICS PSMA6 EFTUD2 IGF2R DDB1 TOP2A NUP210 RBBP7 HNRNPR FDPS SF3A3 FERMT3
